Paper: PMC8950769
Source: Rummagene, which extracts columns of genes from supplementary tables. Genes are given as human symbols even where the study used another organism, and not in the table's order.

Column: genes-13-00457.nxml--Gene_MIM
Caption: the following candidate genes: GRIN1, GPM6A, TPH1, CACNA1C, CACNB, and BCL9 (Table 3 and **Table 4**)  Candidate genes and their single nucleotide variants associated with comorbidity of schizophrenia and depressionGRIN1GPM6ATPH1CACNA1CCACNB2BCL9
Genes (8): BCL9, CACNA1C, CACNB2, GPM6A, GRIN1, SEPTIN4, TPH1, TPH2
